Paper: PMC2966519
Gene lists read by software from the paper's tables and supplementary files (Rummagene). Names were converted to human gene symbols, whatever the organism studied; row order is not kept.

Column: v1.xml-Table_1-mRNA
Genes (5): MYC, E2F2, MCM7, E2F1, BCL2
